Gene lists read by software from the paper's tables and supplementary files (Rummagene). Names were converted to human gene symbols, whatever the organism studied; row order is not kept.

Genes (81): TTC4, APBB2, BPTF, ABI1, ACTN1, GOLIM4, PBRM1, PBX1, GIT2, NSFL1C, C2orf76, DVL3, AKAP11, ACAP2, CTTN, EXD2, BTBD3, DIAPH1, LRRFIP2, DNM2, UAP1, NSD2, CLASP1, PCBP2, RPS24, SUCO, PPP3CB, FYN, ZRANB2, DIAPH2, TMPO, PRUNE1, ARHGEF11, NASP, DOCK7, PPIP5K2, PHF3, RFFL, NRSN2, IQSEC1, TPM1, RAPGEF2, ATP5F1C, MPRIP, MYH10, MACF1, INCENP, PDCD10, CLTC, NDC1, CLSTN1, EIF4A2, KIF21A, THTPA, DST, PPP1R12A, MSI1, HYCC1, SLC35B1, ITGA7, PICALM, EPB41, PLAA, ENAH, MAGI1, FN1, NPHP3, NBEA, ECT2, APP, MYO18A, DLG1, SUN1, UTRN, RIMS2, ALG11, FGFR2, LRRFIP1, NF2, ANKHD1-EIF4EBP3, EPB41L1
Column: 41467_2025_62066_MOESM3_ESM.xlsx-Supplementary_Data_3_rMATS_dif-Gene

Genes (895): PAXBP1, LETM1, HINFP, SF1, SNRNP27, POLD2, CHMP7, TANGO6, TAF6, LAS1L, TIMM29, PDCD11, RRP9, UBE2I, RFC5, SPC25, URB1, INTS2, SPCS3, RPL4, SUPT16H, RPL6, PDRG1, NOC2L, UTP4, DDX27, ABT1, CCND1, GNB1L, TERF1, RPL26L1, TMA16, RPL18, SRSF10, DHDDS, KAT8, MRPL49, SFPQ, PSMC4, INTS8, GINS4, TSR1, SBNO1, NKAP, URB2, IPO13, RPS5, MZF1, HEATR1, EMC1, RPS14, PFDN6, MTIF2, ARIH1, GMPPB, LARS2, CIAO1, DDX55, TAF1A, RRP36, NIP7, SF3B3, TPX2, OSGEP, AP2M1, WDHD1, CDC16, DNAJC8, NARS2, CSNK1A1, DHX15, NUP98, UBE2N, RPS15A, SNRPC, USP8, TPI1, TMED2, XRN1, DENR, MRPL40, EIF1, RPS24, SNRNP40, POLD3, CCT8, SUGP1, COX6C, CEP97, USP14, FUS, SMC6, GMPS, PSMC3, METTL14, BCS1L, CCNA2, CSTF3, RAD1, RNMT, SSRP1, DDX24, PRPF4, AURKA, ANAPC4, PPIL1, HEMK2, RPAP2, SRRM2, NCAPH, RPL18A, POLR2J, YTHDC1, CAD, TRRAP, GFER, MRPL42, WDR3, PPP4C, XAB2, ROMO1, CXXC1, NAA15, SLU7, COPB2, PRMT1, GNL3, RNGTT, SMNDC1, DSCC1, KPNB1, TMEM258, CDCA8, KAT5, RRM1, MRPL21, RCC1, CCT2, ELP5, SCAP, TUBG1, MCM6, EIF3A, HTATSF1, UBA1, SON, EIF3D, TSEN54, PHAX, BCCIP, EXOSC5, TEFM, RPS19, SNRPA1, RAE1, PRELID3B, VPS13D, CTNNBL1, MRPL44, RPL13, AP2S1, PSMD1, RPL7A, HEATR3, RPS28, TRAIP, POLE3, CCT5, TSG101, HSCB, DIDO1, TINF2, KANSL1, MAPK1, PRMT5, GTF3C5, RTF1, DDX56, ANAPC5, PUS7, NMD3, PSMD14, RAP1B, TELO2, METTL1, RPS13, RARS2, NRF1, COA5, WDR43, ACTL6A, LRPPRC, SLC39A10, NUTF2, FBL, TAF2, MRPS18C, ZBTB35, SEC61B, DDX42, AIRIM, PSMD8, BRAF, AK6, TRMT61A, PSMA7, FURIN, SMU1, CDC123, THOC2, PTCD3, POLR2K, POLR1C, ECD, RBBP5, SEC61A1, CEBPZ, ATR, KDM8, BUD31, PPP1R7, NIPBL, PPP1R8, RPP38, POLR2H, PRPF31, AGO1, AFG2A, EIF3I, GTF3C1, TXNL4B, RPS12, CTCF, RPL13A, RPL15, NAPA, ORC3, RRP7A, BCLAF1, LSM11, EIF2B2, LSM2, RPLP0, ORC4, POLR3H, DCTN5, FTSJ3, OGDH, RIF1, RAD9A, HNRNPU, NUP54, EFTUD2, PHB2, SMARCA5, NPLOC4, HAUS1, KANSL2, TAF8, RABGGTB, RPL14, PSMB2, PYROXD1, NUP85, EFL1, TBP, PA2G4, SRRT, NDC80, DNMT1, ELOB, SF3B1, POLR1E, BCAS2, NOM1, NPAT, MTOR, WDR74, PRPF6, TOMM22, NLE1, NCAPG, HMGCS1, BARD1, BRF1, CDIPT, VRK1, GEMIN5, YKT6, DNM1L, POLR2C, RBM17, PSMD4, DNAJA3, DDX41, SF3B4, PSMD2, PSMA4, PSMB3, AASDHPPT, CCDC59, HNRNPDL, RBBP4, ECT2, DCAF1, CHEK1, NIFK, MTERF4, RPLP2, OIP5, COASY, UBL5, UBR4, RPL27A, CENPN, SHQ1, MTHFD1, NUDT21, MED30, SLC25A26, RPA3, MRPS18A, GNL2, TLCD1, FKBPL, JMJD6, MRPL35, TRMT5, RTCB, MFAP1, ELP1, MAK16, GTF3C4, PTPA, CDAN1, EMG1, SCFD1, STIP1, PKMYT1, MCM3, POLR3K, ZNF207, PGD, CDT1, GINS1, PRPF38B, POLR2E, FARSA, ZC3H13, HUWE1, PUF60, CCNL1, EIF3J, UTP20, STRAP, PPIL2, PPM1G, ELAVL1, ZBTB17, ACTR2, NUMA1, RPS26, GPS1, WDR82, DHX36, TRMT112, DHX9, SRP54, CHAF1B, KATNB1, PSMG2, HSPA8, FDPS, HUS1, BYSL, PMPCA, PNO1, DDB1, RBBP6, CHMP6, EIF5A, POLR2I, VPS72, SNRPF, GTPBP4, PAK1IP1, NUP93, NOP9, SUMO2, RACK1, PPWD1, ATP6V1H, NOL8, GRPEL1, SMARCB1, SRRM1, BRF2, DHX8, NDC1, SLC35B1, RANBP1, RBM25, SART3, DMAP1, WASF2, SNAPC2, EIF2S1, EEF1B2, LSM7, PRIM1, USP39, INCENP, MSTO1, CDC23, BMS1, TUBE1, EXOSC10, RFC4, GTF3C2, POLR3B, NELFE, ERCC3, HDAC3, CENPW, GABPB1, CENPM, DDX21, ANLN, MRPL39, TICRR, PISD, KMT2A, CDK9, DIMT1, ORC6, DROSHA, GRWD1, CNOT1, HNRNPL, TOP2A, NSMCE1, TLK2, SOD1, PPP1R10, PSMA3, KLC2, EIF4E, VPS4A, WDR18, SCD, EIF2B1, AP2A1, HYOU1, DARS2, MED21, CWC22, SRSF3, MAD2L2, COPS6, NUP43, UBA2, HSPD1, WARS2, SSB, DPAGT1, MRPL17, DNAJC11, USP36, DHODH, ISG20L2, RPS8, RPL5, FNBP4, RBM39, TAF13, TBL3, SKA1, PCID2, RPF1, INTS9, DIS3, RNASEH2B, ACSL3, PSMB1, NCAPD2, NHLRC2, COPS2, NEDD1, PRPF18, STIL, CENPE, ANAPC2, FBXO5, MRPS10, RUVBL1, SRCAP, HNRNPF, CDC45, THG1L, TRMT6, KDSR, RPL24, PSMC2, CINP, SF3B6, CPSF2, CAPZB, WDR12, NAA38, DAP3, PSMC5, SUGT1, RPLP1, XRCC6, NOB1, MRPL10, RPL23, ZC3H18, SSU72, SRP9, GART, TRNT1, ABCB7, POLD1, RPS29, GAPDH, TRIM28, ERH, PSMD7, COG4, TOPBP1, INTS6, WDR75, WDR83, PFDN2, ATP6V0D1, NCAPG2, AHCY, ZMAT5, MDM2, DDX18, TONSL, RPL3, SEPTIN7, SUPV3L1, FCF1, NDUFB10, NAA50, AURKB, MRPL23, ELP3, INTS4, EXOC1, RPA1, UNC50, RPL7, GPN2, ACIN1, ATP6V1B2, POLE, CDC20, RFC3, PES1, MAD2L1, TAF1, NAA20, ACO2, RIOK1, DHX33, DYNC1I2, EXOSC9, SYNCRIP, NRDE2, KIF11, PNISR, IMMT, EIF4G2, UBE2D3, XPO5, RPF2, SNUPN, SNAPC5, USPL1, MAGOH, EIF4A3, DDX6, POLE2, DDX11, RSL1D1, HSPA5, FARSB, SPC24, BANP, PSMB4, POLR3E, BRI3, PRPF19, RSL24D1, WNK1, BUB1B, KIF2C, E4F1, TAF1D, DDX10, CEP85, TAF1B, RNPS1, NUP35, KAT7, EIF2B3, PSMC6, SLC7A6OS, KNL1, PGK1, PTPN11, PGP, RPA2, SNRPB, MED14, PLK1, CTDP1, DBR1, CABIN1, RPS25, SAP130, PMPCB, CPSF4, RMP64, PSMC1, CWC15, BRD4, WDR77, ZFP82, WDR59, FPGS, NFYC, ILF3, SUDS3, SYMPK, THAP1, THAP12, ATP6AP1, DBF4, RPL35A, EIF2B4, SUPT6H, NAA30, DNM2, RACGAP1, PSME3, RPL27, PRIM2, COX5A, VMA22, SRSF7, NUS1, CHORDC1, NUF2, INTS13, TRAPPC4, NDOR1, GAR1, LAMTOR3, DUT, NUBP2, MRPS18B, HCFC1, LONP1, RPAP3, GTF2H3, CENPC, MCM3AP, MAX, CSTF1, KIF23, MAP2K1, UPF1, TUBGCP6, ATP1A1, NELFCD, EIF3B, ORC1, SMC2, NAE1, WWTR1, TTF1, CPSF3, HJURP, TSEN34, HSD17B10, SENP6, ZCCHC9, MRPS30, SNRNP70, HNRNPK, NCBP1, IPO9, STT3A, MRPL34, CUL2, SNRPD1, TUBB, RANGAP1, GABPA, HAUS2, IMP4, RPS11, DCPS, SACM1L, REV3L, MASTL, LSM8, DSN1, UQCRC1, CIAPIN1, RMP24, TTI2, NUCLEOLIN, SS18L2, RAD51, UBTF, GFM1, TUBB4B, SAE1, NSUN4, IDH3A, NOP58, GPN3, PSMB7, HNRNPM, MRPS21, HIKESHI, EIF2B5, PNKP, THOC3, COPA, SF3A1, TSLIG3B, KIN, CFAP20, DTYMK, EIF1AX, TFRC, EP400, OPA1, DAD1, VPS28, RPL11, MCM5, ARMC7, PDCD2, SGO1, MRPL54, NFYB, USO1, PPP1R12A, NUBP1, MIOS, PSMG1, TRAPPC1, ISCA2, NOC4L, PRPF8, BORA, SF3A3, WDR33, ACTR3, DONSON, TDP2, RUVBL2, SPDL1, TWNK, EXOSC8, PCNA, PSMG3, MRPL47, RBM42, PSMD12, DDX51, PCF11, DYNC1H1, LTV1, RFC2, SNRNP200, ACTG1, GBF1, CDC27, PTPN23, SDAD1, WEE1, WDR7, NUP153, VCP, PRPF40A, DDOST, DDX49, NASP, EIF5, RPL38, RAN, SNW1, ATP2A2, CDK2, NFS1, GTF2B, TNPO3, EXOSC7, TCP1, SERBP1, CHMP2A, MDC1, ATL2, SLC25A3, PPRC1, SNF8, SEH1L, NOL6, CTU2, POLR3A, WTAP, SRSF11, CDC7, TXN, MED8, UBA3, WDR55, BIRC5, CMTR1, RPL28, POP5, RPS4X, NOP56, COG3, UTP18, BUB3, DCAF13, PRPF38A, NXT1, RPS21, COPS3, U2AF2, TRAPPC8, RPL30, ACTR6, CENPL, CCT6A, VPS25, GTF3C3, PSMA5, CCT4, UXT, GTF3C6, MCM4, RRP1, GLE1, MZT1, PKM, ACTR10, CARS2, RAD21, RPL8, GNL3L, POLR1B, RPUSD4, EXOSC2, RPL19, ELP2, TUBGCP4, TRA2B, RPL34, MTG2, YARS2, RBM18, UBE2M, SNU13, COPS4, DDX20, CTU1, TSR2, EIF5B, AMD1, PGS1, NELFB, ARFRP1, SFSWAP, WDR70, PFDN5, SNRNP25, RRM2, ASH2L, URI1, RPL37A, BPTF, WDR25, MIS18A
Column: 41467_2025_62066_MOESM3_ESM.xlsx-Supplementary_Data_4_Cas13_Gen-Gene_Name

Genes (480): RPL8, DHX15, DDX20, SNRPC, DDX21, COPB2, CFAP20, GRWD1, POLD2, DDX10, QARS1, ACTG1, PSMC5, ERCC3, EIF5, THG1L, HNRNPF, RPL13A, CPSF3, IMP4, MRPL39, ABCB7, SMC6, MRPS30, SMU1, PLK1, EIF3D, GNL3L, DBF4, PRPF31, IPO9, MAK16, NUP35, XPO5, SS18L2, HNRNPU, MTHFD1, DARS1, PCF11, CCT8, SSU72, TWNK, CTCF, ARFRP1, NAPA, RPL14, EXOSC7, HAUS1, MCM3AP, DDX51, EP400, PSMB1, POLR2C, NUP93, DDX18, ACTR10, RRP7A, ATP6V0D1, NFS1, ATP6V1H, BMS1, TAF2, UBA1, PAK1IP1, PRPF19, MED8, ANAPC2, CCDC59, CSTF1, PPM1G, CDC123, ACTL6A, HSPA5, POLE2, PPIL2, STT3A, KDSR, RAD21, TONSL, SPC25, PPP4C, DNAJA3, LAMTOR3, RFC5, EIF4G2, RPL27, SF1, RFC4, MRPL18, STIP1, SFPQ, EIF4E, BRD4, RPL4, RPL35A, NOC4L, CDC27, GART, CPSF2, RPS12, NDC1, RANBP1, SNRPA1, PPWD1, CHAF1B, XRCC6, PPIL1, KIF2C, MED14, PGK1, ECT2, PCNA, HSD17B10, WDR70, DYNC1H1, ACO2, RPS24, TRAPPC1, CDC23, NMD3, NUP153, ATP6V1B2, RPS21, EXOSC8, RNPS1, PSMC2, VPS4A, SRRM2, DDX56, NUP54, CWC22, PPP1R12A, MZF1, PSMA5, MAPK1, SYNCRIP, DHX36, SDAD1, HNRNPL, NPAT, SMC2, DSCC1, WDR43, NOL8, PCID2, HEATR1, TOMM22, PSMC3, OIP5, INTS9, PSMG1, PRPF40A, PSMA3, NUF2, RPS8, POLR2E, INTS13, AURKA, RPL11, LSM2, NUCLEOLIN, DDOST, PSMD14, DHX9, RPA2, WWTR1, DDX6, NOL6, HCFC1, ACSL3, MASTL, COPS6, UTP18, SAP130, XAB2, SRP9, HYOU1, PNO1, CAD, EIF2B4, PSMB7, OSGEP, DDB1, SF3A3, SNRNP200, POLD1, HSPA8, CENPE, SNF8, RRM1, WDR33, ELP2, PDCD11, GAPDH, CDK2, RBM17, RPL19, URB1, UNC50, PFDN5, RPF2, RUVBL1, KAT8, PSMC1, MRPL40, NDC80, SPCS3, ARIH1, IARS1, SENP6, SRSF11, RIF1, VPS25, SSRP1, YKT6, TRIM28, POLR1B, PRPF38B, RTF1, MCM4, LRPPRC, TSR2, GNL2, POLD3, RPL28, PSMG2, MTOR, RPL7A, PSMD7, PRIM1, SARS1, CDC20, HDAC3, FUS, SF3A1, LTV1, RRM2, SRSF10, COG4, WDR3, RPL38, HSPD1, TAF1D, SRSF7, SCD, FARSA, PKM, ATR, UTP4, AP2M1, RBM18, DHX33, VPS72, CARS1, UBA2, PSMC4, SUPT6H, RFC2, MIS18A, PFDN2, STRAP, POLR1C, DBR1, CCT2, EIF3A, CDC7, CHEK1, RAN, EXOSC10, AFG2A, PMPCA, TSLIG3B, AMD1, SNRPF, RPS28, RRP9, RANGAP1, ACTR2, ACTR3, PMPCB, SART3, ATP2A2, WDHD1, SNUPN, TRAIP, LONP1, SNRNP27, TNPO3, MRPL54, AHCY, PRPF4, DIS3, SFSWAP, CDC45, RPL18A, POLR2I, RPS26, PRPF8, PPP6C, CCT4, PSMB4, USO1, FCF1, PSMB2, COX6C, INTS8, TFRC, UBE2D3, SNRPD1, MCM6, UBE2I, PSME3, ISG20L2, DHX8, RBBP4, RPS11, PSMD4, TRMT6, RNMT, AIRIM, POP5, RPS5, TRA2B, NDUFB10, POLR1E, TUBGCP6, VPS28, SF3B3, SUPV3L1, NLE1, RPA1, NSUN4, CTNNBL1, NCAPG, SLC39A10, NIPBL, PSMD1, HNRNPK, TOP2A, TMED2, CTU2, SYMPK, SEH1L, PTCD3, EIF4A3, ATP1A1, ZFP82, NKAP, PRPF6, COPS4, UTP20, TXN, GTF2H3, DIMT1, PES1, DMAP1, SACM1L, CENPW, FBXO5, HUS1, LARS1, VARS1, WDR12, DIDO1, DDX49, TRAPPC8, EIF2B3, KANSL1, SNW1, RBM25, PUF60, GTF3C4, DROSHA, DDX24, CCT6A, DCAF1, DNM1L, TBL3, KIF23, ANAPC5, TICRR, DNAJC11, NAE1, SEC61A1, SMARCA5, GNL3, NOP58, HNRNPDL, CINP, CEBPZ, CWC15, EIF5B, PPP1R10, FARSB, COPA, CHMP2A, PSMD2, SKA1, NARS2, EIF2S1, RRP1, GTPBP4, POLE, RSL1D1, DONSON, DCTN5, RPL24, TUBGCP4, SF3B1, DENR, USP39, GPN2, EFTUD2, RPS4X, DYNC1I2, MCM3, FBL, MCM5, NOP56, TCP1, EIF2B1, HNRNPM, DNM2, VRK1, ATL2, PRPF38A, PKMYT1, RAD51, RPA3, LAS1L, SON, RPL7, RPS14, NOP9, NUP85, NUDT21, RPS13, HEATR3, TSG101, RBBP5, RPL3, SRRT, U2AF2, WDR75, PA2G4, PSMC6, UPF1, RPL13, RPL30, WDR74, RPL6, RPS19, KIF11, YARS1, ANAPC4, PHAX, KNL1, RPL34, WDR82, LSM7, PSMD12, NOB1, SNRNP70, RPS25, CXXC1, TSR1, RPLP2, SUDS3, CDC16, VCP, RPL5, RPL15, RAE1, GTF3C3, KPNB1, SRSF3, RFC3, SBNO1, EIF3B, TPI1
Column: 41467_2025_62066_MOESM6_ESM.xlsx-Supp_Figures_2b-e_Residuals-gene_name

Paper: PMC12307810
